Paper: PMC10033585
Source: Rummagene, which extracts columns of genes from supplementary tables. Genes are given as human symbols even where the study used another organism, and not in the table's order.

Column: Table_6.xls-Sheet1-STRING-input
Caption: Click here for additional data file
Genes (53): AGL, ALG6, APBB1, APBB1IP, ATM, BHLHE41, BTN3A2, C6orf62, CALML4, CHKA, CLIC4, CPOX, CREBL2, CSNK1G2, DCP2, DUSP1, EED, EPN1, ERC1, ETV5, FOSL2, GATM, GGTLC2, GNPTAB, GRK2, H2AC14, HPF1, ITM2B, MAP3K11, NFIL3, NTAN1, PANK2, PDLIM5, PER1, PIGF, PNRC1, PPP1R2, RABEP2, RAPGEF1, RCBTB2, RMI1, RNF122, SLC7A8, SPG11, SPIN1, SRRM2, SZRD1, TLR7, TMEM259, TNFSF10, TPST1, TUBGCP2, UBE2H

Column: Table_7.xls-Sheet1-string_interactions_short
Caption: Click here for additional data file
Genes (14): APBB1, APBB1IP, ATM, BHLHE41, CSNK1G2, DCP2, DUSP1, EED, ERC1, GRK2, HPF1, ITM2B, NFIL3, TLR7

Column: Table_7.xls-Sheet1-Unnamed_1
Caption: Click here for additional data file
Genes (14): APBB1IP, ATM, CSNK1G2, ERC1, FOSL2, H2AC14, NFIL3, PER1, PNRC1, RABEP2, RAPGEF1, RCBTB2, RMI1, TNFSF10
